Paper: PMC12586484
Gene lists read by software from the paper's tables and supplementary files (Rummagene). Names were converted to human gene symbols, whatever the organism studied; row order is not kept.

Column: 41598_2025_22484_MOESM2_ESM.xlsx-Supplementary_Table_1-Supplementary_Table_1_DEGs_in_ATOH8-depleted_EVT
Genes (872): PIK3AP1, PHLDB2, ANKRD18A, DUOX1, HPGD, ITM2B, CAVIN4, ANKRD13A, RAP2A, TFPI, MFAP2, TPP2, CAV2, CRABP2, EHBP1, MSN, GPX3, PICALM, EFS, HAVCR1, PLOD3, SLC4A7, PHETA2, KCNF1, GRK3, SEMA3G, LTN1, RAB30, ZBTB10, MAN1A2, PPIP5K2, KCNK4, ST6GAL1, C18orf54, DIO2, EFNA1, CHRM5, GCM1, GPC2, ANXA4, PCYOX1L, CDK17, CLEC7A, STOM, SMIM43, PLXNA3, FAT2, POF1B, ASAH2, ERGIC1, VEPH1, ITSN2, NID2, ACO1, TMEM220, HUNK, C8orf88, PIWIL3, UNC45B, PDK3, ARSG, MUCL1, TP53I11, SCD, HYKK, SLC6A11, INHA, SLC38A3, AMPD3, ARHGAP31, ARB2A, GRK4, DPY19L2, P2RX2, GPR141, PCP4L1, SERPINE2, FGD1, CCNT2, ADAMTS20, SLAIN2, DLX4, CD7, MPHOSPH9, PTPRE, GMIP, NRIP1, ERO1A, CGB7, SRSF12, DENND5B, BAIAP2L1, ATM, MYL4, ERBB2, POLR2J3, SLC23A2, FES, TUBA1C, LGALS1, CBL, PALM, GNG4, ST3GAL2, MT-CYB, ENTPD1, ICAM3, PAQR3, STK26, ASIC1, UHMK1, ISL1, PLB1, TEAD2, CASP8AP2, TRIM9, LNX2, ZBTB33, SLC6A19, ROCK1, SPATA9, SEPTIN3, RBMS2, NR6A1, SOBP, SYBU, DCLRE1B, FAM171A2, ATAD1, PTPRR, PRUNE2, SOWAHD, ATP2A1, SCARF2, RECQL, UBA6, NIPAL1, SBK1, SH3BP5, CKAP4, MT-ND2, ZNF300, KIFAP3, IGFL3, GREB1, MICAL1, ERVFRD-1, ITGB1, GRPEL2, FAM162B, CSH1, SLC41A1, CCDC62, MAP4K5, CCNYL1, SEMA3E, SKIC3, ATG4C, SLC38A11, ROBO1, FLT1, MAPK6, PLOD2, NXPH3, NLRP6, ZDHHC13, CASKIN1, ATOSB, SH3GLB1, SESN3, CCDC144A, SLC28A2, SCUBE1, PDK1, SH3PXD2B, CDK19, HS3ST1, MMP11, IFNAR2, KIF21A, GPR132, FSTL3, RNF2, NREP, YBX1, SAMTOR, ZNF169, VAMP4, PREX1, CUL4B, LY6K, VCAN, ATF1, SNAI1, VAX2, KLHL8, ZNF439, TEAD1, CGB1, CD68, AKT1, PAPSS2, OSBPL6, FOXO1, MAGED4, SEPTIN14, SFXN3, SLC25A15, CBLB, HEPH, ID4, PGBD1, PTGER4, SUV39H2, AQP11, SEMA4C, EBI3, RASGRF2, SLC25A51, WIPI1, SLC16A9, RIMBP3C, PRKAA1, PPFIBP2, MRC2, RSU1, CCDC80, PCDH12, HPSE, SHANK1, PIP4P2, PPM1N, PARM1, CRISPLD1, KIAA1143, NEXN, SOS2, PRKD3, FOXJ3, PTGDS, ANTXR2, AFAP1L1, DUOXA1, ELMO1, MTSS2, TBX19, PRDM16, GNAL, MSMO1, EPAS1, AMZ1, FAM114A1, ALPL, PCOLCE2, GLIPR1, KIF12, TMEM31, BTBD8, PROS1, ZNF577, MT-ND5, MAML2, CMKLR2, PDIA2, BEAN1, LRRC8C, CHSY1, FHIP1A, HS3ST3B1, EIF4E1B, ERVV-2, AIF1L, HEG1, SNX10, GOLIM4, TOMM20, RAB8B, BMP2K, UXS1, MYO1H, ADAP2, AMIGO2, ITPRIP, TBX1, NLGN1, ATOH8, LRRC8B, ANKHD1-EIF4EBP3, SEMA4B, NBPF1, SRGAP2C, LIFR, TPGS2, N4BP3, PPM1L, KIAA1671, AFF1, CADM2, MSANTD2, PARD6G, PLTP, NUP153, SLC36A1, PTCH2, ADAMTS3, PECAM1, GPC4, FGFR3, OR51B5, TET3, FOS, GIPR, NBPF10, LOX, COL4A1, MYCN, SLC6A4, AGAP5, GRK5, DLX5, MT-CO1, SERPINI1, GSTA4, GLUD1, UPRT, TRIL, TXLNB, HSPG2, PRSS41, SCAMP1, PLAC8, MGAT5, ARHGEF2, GALNT1, HIP1, SFRP1, ZC3H12B, APBB1IP, SESTD1, GSTCD, TLX3, RCN3, SFTPD, CPM, TACR3, PLXDC2, IDH1, SLC17A9, SHF, GXYLT1, IGSF3, CSF2RB, GJC1, ZFYVE9, GNG2, LIPA, CPT1A, CALHM2, HYCC1, DNM2, NCOA1, COL4A2, GOLGA7, SLC2A10, PCMTD1, KRTAP29-1, NES, LINC02798, CMTM3, LYRM7, CHST10, UBXN10, FOXN1, TET1, DHCR24, ZNF432, RAB3D, ALOX15B, FANCE, ASCL2, ANKRD24, PTGER3, NKAIN2, MAOB, PRDM5, EPOR, STEAP1, DLAT, BIN2, MRGPRX1, LCNL1, POPDC1, TCF7L2, MSTO1, WWTR1, SOWAHC, SLC9B2, HAPLN3, MAG, MBNL2, SLC16A3, SLC6A2, RAP1GDS1, TGFB2, RGS18, HOXC9, HSPE1-MOB4, TNFRSF8, RCOR2, NECTIN3, CHD9, NUFIP2, CHMP2B, MEX3A, GMCL1, LPCAT2, PDE3B, MFSD2A, HDGFL3, ZBTB41, DNMT3L, ELFN2, FGFR1, IL13RA1, SLC6A17, LZTS1, USP3, AHRR, SEC24D, TDRD6, ZNF841, RNF39, TNFAIP2, CSH2, BICRAL, DLX6, NRXN2, FKBP14, AQP9, AJAP1, FKBP7, SLC10A7, KLHL5, AP3M2, HTRA4, CHRNE, COG6, DNAJB13, DPPA4, MT-CO2, ZNF100, SLC7A10, SYT9, MMP15, RARS2, FAM81A, MICB, SYDE1, RNF157, ZNF213, AKAP19, ST8SIA1, MMP14, SEPTIN10, REM2, MCAM, SYCP2, RYBP, PDCD4, FBXL17, CPXM1, OTUD3, C18orf32, AK5, DIXDC1, RIMBP3B, MTMR2, NOTCH2, TTC8, UBE2W, KLF10, PAPPA2, TTC39C, HEATR5B, ANKIB1, KLHL2, NMD3, MAP7D3, BGN, GH2, SNTB1, TTYH3, KRT222, ADCY7, GDPD1, DUOX2, NBPF12, MRLN, SERPINB9, HTRA1, TRO, LPGAT1, HMGCR, GPC3, IDH2, NCS1, GPR180, PRCP, LVRN, ERVV-1, C1QTNF12, MT-ATP8, TMEM135, TFAP2B, LIN28A, DACH2, SMAD3, PGM2L1, ANKRD30A, ASAH2B, KIAA1614, SPIRE1, ADAM12, ASAP3, LYPD5, DSEL, PLAAT5, ANKRD50, GGA2, REPS2, LHFPL6, ARHGEF16, INVS, ITLN1, ARL13B, RBM24, MYO1E, ZDBF2, GCH1, MT-ND4, LRRC3, GCNT1, ZNF23, WIPF1, TBCEL, FHOD3, ARL8B, PTK2B, HAPLN1, KCTD12, GPR150, PTPN12, VWF, GPATCH11, SLCO4A1, ACOX2, NOS2, SLC22A15, REST, NPR1, GGTA1, ITGB8, USP31, CERS5, CCSAP, DEPDC7, AHCTF1, SYNE3, ANGPT1, ACSL4, BMPR2, PFKFB3, ZNF449, MANEA, SHROOM4, ZNF280C, RTN4R, GPR17, EML5, ADAMTS4, PAG1, TBC1D4, ELOVL5, SGPP2, TBC1D8B, CTAGE4, TMED7-TICAM2, MGAT5B, CA2, CEACAM1, HEPHL1, NPAT, B3GNT7, ADA, IL1R1, GPRIN3, IL20RA, CELA1, SLC36A4, FN1, EPO, MOSPD1, MCTP2, MTMR4, SLC5A5, LEPROTL1, CYP24A1, KGD4, PHYHIPL, MT-CO3, RUFY2, TTC17, SOAT1, PLA2G7, INTS6, JKAMP, ZNF280D, RAB2B, CCNE1, ELOVL2, FAM78A, CALU, FNIP2, AFF4, TAF4, YWHAG, SPDYE10, SLC39A6, TICAM2, KISS1R, PYCR1, DRC8, CD22, SVEP1, CCDC88A, SDK2, PDE6H, RECK, R3HDM1, FYB1, LIX1L, MINAR1, SULT1B1, VGLL3, RNF145, NFYB, ARHGAP33, FAM217B, ACAN, PRKAR2B, ANGPTL4, YPEL2, MACIR, PTH1R, PLPPR3, CCSER1, COL21A1, ZNF285, MYO7B, ELAPOR2, FLT4, PPP4R4, COL5A2, RBPMS2, CDK7, TNFRSF11A, MMP2, SLC25A24, APOL4, NAV1, MYO1B, GPR78, COL9A3, NOTUM, CPNE8, CSGALNACT1, ISM2, PRKAB2, PIGK, LRRC32, GNB4, LOXL1, TPTEP2-CSNK1E, DNAAF9, ADGRG6, IL1RAP, SFT2D2, MLLT11, CILP2, OXGR1, PTPDC1, PLCD4, ZNF532, CREB3L2, COL27A1, PCED1B, EOGT, CRAT, MAP3K15, TP73, CYP2U1, AGPAT4, CLDND1, PSG3, PROCR, ZNF570, GRAMD1B, FGFRL1, SH3BGRL, ANKDD1A, ZNF280B, CYS1, MTNR1B, PXDN, CHRNA5, AFAP1, ZNF704, ZNF793, NBPF9, FNDC3A, ZNF143, FAM117A, PAEP, TGFB1, TFAP2A, CCDC134, SYNJ1, EGR3, TRIQK, DDIT4L, PID1, PTEN, GRHL1, ARMC2, ZPLD1, MST1, ALDH1L2, FSD1L, ZKSCAN8, EHD3, CYP26B1, LRRC15, MMD, CRYBG3, MYMX, PTPRS, CCR1, IL10RA, SPRY3, NBPF14, ZBTB2, ZNF275, RAB23, SLC2A13, HLA-G, AIRE, HEYL, NIPAL2, BBOF1, SKIDA1, NCALD, ADAM19, CEP170, FAM163A, CDHR1, POPDC3, DOCK5, SIPA1L2, ITGA5, ELF4, PRKG1, GPR146, JAK1, RAB6A, ZNF280A, GP1BA, LEP, KDM1B, TDRD3, ZNF699, RBFOX2, GAST, SLC35F5, FKBP10, ITGA1, CHD1, HLA-DOB, JAZF1, TM4SF1, DDI2, ANKRD53, SACK1D, FAM8A1, PIPOX, IL6ST, CCDC122, CDC42SE2, LAMA4, NIPSNAP3B, GPR32, MT-ND4L, KLHL28, IQSEC1, FERMT2, MEX3B, GAA, PRDM9, TCP11L1, MTCL2, IGSF10, CEND1, ARSK, HOXA13, TBC1D1, TMC3, ARL6, SERPINB12, CPED1, CYP39A1, ARHGEF7, NCKAP1, PM20D2, BLTP3B, CALHM3, SGTB, ELL2, APLP1, STYX, C2orf76, CILK1, SYNE1, PRSS21, SPARC, BRWD3, LMAN1, CSGALNACT2, DSP, TMEM45A, PLOD1, C1orf54, MT-ND1, COPZ2, IGF2, MT-ATP6, RHOQ, CGB2, EXTL1, LDLRAD3, SERPINB11, PCSK6, IL2RB, NBPF15, MAP1A, RNF169, RFX7, SIM1, HPN, SMC5, PAPPA, PYGO1, SRPK2, TMF1, MILR1, SPATA13, ZNF488, SORBS1, SLC12A8, SPON2, DDR2, PAQR8, CYTIP, LIPK

Column: 41598_2025_22484_MOESM2_ESM.xlsx-Supplementary_Table_1-Unnamed_1
Genes (1650): PON3, MDK, PDGFRB, VTCN1, OGDHL, RNASE7, NRP1, TNFSF15, GPRC5A, DMTN, INAVA, ZDHHC14, CORO2B, WLS, RAB11FIP4, TGIF2, TM7SF2, NPPB, RNF43, SERPINB8, TMEM41A, SPRR3, MCOLN2, SPATA2L, GPD1L, SHROOM1, SLC3A2, TFCP2L1, FCHO1, ADGRL3, PIK3CD, SCN3B, CNOT12, P4HTM, FTH1, RAB19, LRRC75A, PLD5, PNMA8B, MAP6, IGFBPL1, LPAR1, ST14, LMOD1, PKD1L2, TOR4A, PCDHGB1, LRMDA, TPST2, SFTA2, TMPRSS2, SH3GL3, RND3, NDUFA13, PSG1, MZT2A, HPDL, TMEM120A, IL15RA, PLCXD2, HERC6, BCAT2, CXCL2, SLC26A2, MFSD6, AEBP1, GTF2I, B4GALT6, OAS1, TNFRSF9, NOS1AP, LRRC27, PLXNA2, TEDC1, FAS, SPP1, NBL1, YAP1, FRMD6, ITGB4, ZFPM1, BATF3, WDR83, ZBED2, ECHDC2, CYGB, ANKRD23, TNNT1, PRICKLE1, FUZ, AFAP1L2, NANP, ZBTB7C, USP27X, SLC4A8, ADRB2, ANXA3, DENND1C, TMEM178A, ACTBL2, ITPKA, CUEDC1, SPRYD4, STX19, EHBP1L1, MFSD2B, CARD11, ANKRD34A, NRK, GRIP2, CPA4, F5, CDKN2B, GLB1L2, SOWAHB, PDLIM1, IFI6, ANKRD34B, MRPL54, TWIST1, CD109, ZNF444, SVOPL, TMEM98, MPP2, TMOD1, CLDN6, POU2F2, SLC26A4, TCF7, CDK6, LBH, CATSPERG, BEST1, PCSK4, ARRB2, TF, ATP6V1C2, WNT9A, FAAH2, SLC8A2, PROM2, TMEM125, DNAJC6, VWCE, EDN1, FAM111A, P2RY2, GIMAP2, NECTIN1, ASB18, STAB1, APOBEC3B, BATF, SNX29, C1orf116, PATJ, NUPR1, LIPC, TCIM, LGI1, TDRD12, ALDH5A1, ALS2CL, IL31RA, UBA7, GAS7, SYT5, PLAUR, CHCHD6, RPS28, ITGB3, TTC9, TUBA1A, XAF1, WDR54, DDAH2, DUSP9, RP2, GAS6, CCBE1, SLC9A2, PLEKHA7, TRMT2B, APBB2, CREG2, CCDC88C, AP2S1, PROM1, RARRES1, KHDRBS3, PITX1, BCHE, OSBPL5, JADE1, CEP19, KLHL25, NUP210, MCF2L, PNPLA6, CPE, ARL4D, C6orf132, ARSI, ATP6V0A4, NME3, FAHD2B, TMEM59L, TMEM247, RAB38, CFD, MET, SPTAN1, MECOM, IFI27L2, TACSTD2, PFKP, VASN, CTNNAL1, PLCB4, SLCO1A2, MYO7A, SEMA5A, RNF125, HSD17B1, IGSF9, C1orf226, ENPEP, L1CAM, TNS1, ITGA3, SLC48A1, MINDY1, MAP6D1, OSGIN1, MMP28, CD99, SATB1, OXTR, LMCD1, TMEM130, LRRC75B, SPTBN1, ZBTB48, GPR143, EAF2, GABRE, SLC52A1, RAB11FIP1, EPS8, PPP1R14A, PHF19, DRAM1, TGFA, C1R, PCK2, MYO1A, TSPAN15, CD74, EFCC1, PDGFA, KLHDC4, PIP5K1B, TMEM238, IDO1, ADI1, FARP1, PLCXD3, ACTG2, PLPP2, CCNI2, F2RL1, SGSM1, BMP7, KITLG, SCML2, NEDD9, TNFRSF12A, MARVELD2, DPF1, GPRC5B, PLXNB1, AMFR, GSAP, CTSS, DENND3, ANKRD33B, AOC1, CACNG4, GKAP1, ACTA2, MSRA, WWC3, ADGRL2, HES6, TAGLN, ZMYND15, KIRREL1, PARD6A, SHFL, DYNLT2B, AP1S3, CRB3, UCHL1, AGPAT3, SPRY1, SNAI2, CTSE, TK1, PTHLH, SAMD4A, GJB4, CFAP300, EXOSC4, ZNF48, TPRN, GJC2, ULK3, LAMA1, IFITM2, MOB3C, GLT8D2, EMP2, RAB17, TAPBPL, TRIM29, MEGF8, IL36RN, CCNJL, CMPK2, FAM9C, SNN, BCL2L1, RGS12, CD82, SIRAL2, USP13, PIDD1, ATP10A, LYSMD2, WFDC2, SCCPDH, SYCE1L, ENC1, CCDC34, NCF2, F3, BTBD19, EPOP, COL17A1, PAGE4, NLRP10, SLPI, STC2, KCNC4, ETS1, LYPD2, SLC2A6, EGLN3, KLRC1, SOX9, MST1R, VTN, BIRC3, CRIM1, DDB2, AMOT, PRKAR1B, DIO1, DNMT1, ACE2, SLC6A9, QTGAL, CLU, SMIM5, AMIGO1, SORBS2, PTPRJ, WNT7B, FRY, VXN, CTNNA3, AXL, GCNT2, ARHGEF28, PRR5L, SAA1, LAYN, RASSF2, CD163L1, CDC45, PLLP, IFIT3, OVOL2, RIPK4, APOBEC3G, SYTL5, PRXL2A, ADRA2C, DTNB, PIK3IP1, TNFRSF10C, OVCH2, PTTG1, B4GALNT3, KLRK1, RMI2, EFNA5, SLCO2A1, MB21D2, ZFYVE19, SPNS2, JPH2, PWWP3B, PAQR4, ZSCAN31, S1PR3, F2R, DBNDD2, ATP8B2, CSTA, ANXA9, CD58, GRIN1, BID, CDA, MYBL1, PIEZO1, COL4A6, ARHGEF40, HSPA12B, CAVIN2, CLDN4, SULT2A1, TMEM51, DUSP14, TTLL7, A2M, SLC18A3, TNNT3, OR2I1, MYO6, SLC35D1, KCNJ5, VANGL2, TMEM45B, CALHM4, NAALAD2, NLRP3, CD69, ARHGAP40, OLFM4, TENT5B, TGFB3, TGM1, STS, SQOR, LARGE2, THSD7A, RASSF5, MAP7D2, GSTO1, GJB3, GASK1B, PYCARD, PLCG2, APMAP, CYP1A1, EDIL3, HMGCLL1, PTCHD1, KDM8, CERS4, LY6G5C, ANK1, COL3A1, WDR25, SYTL3, CELSR1, B4GALNT4, IRAG1, NEDD4L, FAM24B, POLR2L, IFIT1, CCNO, TMEM229B, ADRA1D, PCBP4, UCK1, TMEM198, POC1A, HSH2D, PRDM11, RAB25, TMTC2, LRPAP1, ACSF3, MRAP2, C3orf70, BRME1, IFITM3, CCDC54, NTNG1, FABP7, STING1, SCNN1A, MYLK, NCMAP, RBMS3, GPR87, BIRC5, NUDCD2, KLRG1, BAIAP2, TNNC1, RFLNA, FLG, XAGE3, GLYAT, TNNT2, PEX11A, CLDN9, SNCG, ADCY3, FUT3, CBX7, CAPS, C4BPB, KMO, CMTM7, FANCD2, SERPINB5, PARP9, SHB, NECTIN2, FJX1, TKFC, AREG, CCDC24, CDIP1, TOE1, PTMS, TMEM170B, HES4, SAMD12, MACC1, ZNF185, OAS3, RWDD2A, ZMAT3, RECQL4, MT2A, CLDN3, BST2, CCDC68, NEURL3, FEZ1, GTF2IRD1, ASNS, CENPA, IRS2, ARHGAP35, GFI1, TGFB1I1, KREMEN2, TMT1A, SYTL4, PRKAA2, ST6GALNAC1, EPHA2, EMILIN2, GPR161, GGT1, MYO16, KRT24, SCD5, NAXE, PPP1R3F, MELTF, SGK3, ANKS6, CADM4, TPPP3, BEX2, ABCA4, IFITM1, CD81, MARCKS, ANKRD2, FAXC, WNT6, LLGL2, PARD3B, SLC1A4, GTF2IRD2, NUAK1, PARP14, AIM2, MX2, PLA2G4B, IRX4, TMEM38A, ZHX2, INMT, DIAPH3, PPIC, DBNDD1, IFI27, ZNF503, CENPS, MAL, CLDN23, OSBPL3, TSPAN5, IFI35, DPCD, UNC5B, PLAU, SLC27A5, IFIH1, MERTK, CPQ, NXN, IL15, UQCC4, SERTAD1, MARVELD3, PRAP1, RNF208, C3orf62, THADA, PINK1, UACA, MTCL1, ARAP3, HTRA3, SSC4D, NYNRIN, CPPED1, ADAMTS9, GPR153, ANOS1, TIMP3, SLC31A2, PARD6B, RBM11, C3, TTC12, ADRB1, SH3RF2, NDUFS6, FMC1, EGFL8, PSAPL1, DNPEP, TRIAP1, TMEM255B, NQO1, DKK2, NOXA1, GINS4, AMN, BMP6, CCDC149, DSC3, TMEM63A, HOOK1, DPM3, USP18, TXNRD3, CCR3, INA, PDLIM4, IGFBP7, CXADR, ANXA8L1, DOK7, NENF, CNGB1, PLEKHH3, ESPN, IL1B, COL1A1, UQCRQ, DDR1, SH3BGRL2, TYMS, LAPTM5, SYTL1, USP28, SNRPN, KRT14, KRT80, SLCO3A1, PCGF5, TMEM191B, PIF1, ZNF362, DPP4, MSL3B, PTPRD, TMEM191C, RIC3, AK9, OLR1, WNT10A, RIMS2, GPR27, MISP, YIPF1, B9D1, CACNA2D3, TNFSF9, KCNK1, CYSTM1, DEPP1, TLX2, SLC9A7, MYO1D, LAMP3, CTF1, MSX1, MARCHF10, PLS1, OASL, SAMHD1, RAB27B, PSME1, DENND2B, GNA15, RUNX2, CEMIP2, NPTX1, CLDN1, CARMIL2, GTF2H2C, PHLDA3, BAMBI, C3orf52, PXMP2, IFIT2, GMPR, RPS6KA4, SFI1, KCNMB4, NEIL1, PPP1R9A, QPCT, MTLN, SAMD9, MME, PER3, PAFAH1B3, TRIM55, THEM6, PEAR1, ALDH4A1, TIMP4, TTN, WNT5A, SECTM1, TRIM22, ZNF516, MIA, BOLA2, DGKD, ARRB1, PPP1R3E, KIF2C, TMEM204, FNDC10, NRN1L, TAC4, NICOL1, GARNL3, IRS1, CDC42EP3, ARTN, RGCC, CRTC1, S100A6, AGAP1, PADI2, IP6K3, SLC12A7, ME3, TACC3, APOBEC3H, KRT15, FZD5, AKAP12, TFEB, DLC1, TBX2, RNF152, ETV7, MRAS, SDSL, RIMS3, MTUS2, PAAF1, CCND2, PLK3, NUDT4, APOL1, UQCC3, CA8, GLRB, HKDC1, PLCB2, STON1, PPM1H, ARHGAP23, FGFR2, MYOF, HDAC9, EIF3C, MYCT1, MXD3, LRP2, AIG1, CENPW, APOBEC3C, SLC27A2, SCRN1, TMC5, HDHD3, CHRNB1, LYPD6B, CLTRN, BICD1, RALGPS1, MARCHF9, PLIN1, ACSS1, LRFN1, SMO, NTAN1, LTBP2, LYNX1, POMT1, NAA38, SMPDL3A, RNASET2, TLR4, FOLR1, GAMT, AGAP3, TLCD4, IGFBP6, RHBDL3, FAM241A, ROR2, MICA, TMX4, MFGE8, NPDC1, HSPA1A, NANOS1, NIPA1, OSBPL7, RIPOR2, COPS9, CENPP, SERPINB2, S100A14, TCEAL7, ALDH1A3, SOCS1, STEAP1B, GJA1, CELF5, TMSB15B, MATCAP2, ADPRS, RTP4, MYL6, RNF128, BCAT1, NFATC2, FCRL5, RNPEPL1, MX1, TMPRSS13, TMEM131L, SLC44A3, NSMCE1, TGFBI, VIM, DEFB1, APOBEC3D, TST, ELAPOR1, ABCA10, RRAD, PODXL, GALNT12, ZNF620, RESF1, ARHGAP26, CITED4, CA12, GTF2IRD2B, DYNLT4, GJB5, MOV10, A2ML1, NEFL, PTPRN, HEBP1, SIX1, PTGR1, CPNE2, SPTBN2, C1S, TOP6BL, FAM43B, SORCS2, INPP1, FBXO41, ABCA3, NHSL3, PTPRK, ADHFE1, CEP68, RARRES2, BIK, TSKS, GALNT15, BIN1, MUC19, TMEM236, CNN1, TMEM145, TMEM140, SLC25A29, FHL1, CYP2J2, TNFRSF19, CST5, ABCC6, ANKRD1, UBAC1, CDH3, SCUBE3, CRYBG2, NDC80, CGN, PBX1, FAP, HINT2, PLAAT4, CCDC102A, PDGFD, CRACR2B, SOX15, RCAN1, NKAIN4, ACOXL, KHDC1, FOXP1, ORAI3, ARHGAP18, FBN2, SHROOM3, RASAL1, LRRN4, FGFBP2, RNF144B, CAVIN1, NBEAL2, TOB1, MZT2B, IGFBP4, ITGB5, HDAC11, TOP2A, KRT6A, TTC33, ZCCHC24, SLC17A5, FAM53A, KCNJ16, DMRT2, TSPAN18, TBKBP1, FASTK, EPHA10, CDK18, DNAH5, ITGAM, FBF1, TRIM16, WASF1, TUBB2B, CCL5, RTKN, C1orf210, STK32C, ANXA8, CBR3, ITGB6, IL20RB, CYB5R5, SFN, IFT25, SLC25A23, BMPR1A, ATP8B1, ARHGAP8, LAMB2, MPP1, KIFC3, TRIP6, HRCT1, POU6F1, MPZL2, AHNAK2, FRAS1, STAP2, RASL11A, ENTPD8, RGMA, COLEC12, SERPINF1, PRSS23, EEF1D, EVPL, ICAM2, GPRASP2, CDH23, SLC1A3, PLA2G4C, CLDN19, CDCA7, SRPX2, NUDT8, COL4A5, SLC7A4, PARP10, CNKSR3, BTBD3, KMT5C, RPAIN, ACAP1, GAS1, PTCHD4, SIK3, NAPRT, JCAD, IVL, DDAH1, PDZK1, SLC7A6, PRSS12, TMEM200B, PMEL, CHI3L2, MCAT, PHLPP2, TLR3, MYORG, COMMD4, AOPEP, LRATD2, ADAMTSL5, SLC13A3, UPK2, FBP1, ARL4C, MITF, GRAMD4, ADAM23, CRYZ, ST20-MTHFS, NTHL1, KLK6, MAPK8IP1, SPINT2, CISD1, COX6B2, UTRN, MOV10L1, ADIRF, IL1A, ARVCF, IL27RA, FAM171B, DSG3, EID2, NPL, CD14, ASAP2, BSPRY, SLC22A1, KLHL26, LURAP1L, FAT1, KRT17, CCDC9B, TXNRD2, CNTNAP1, RAB40A, COMMD5, FILIP1, WFIKKN1, RAMP1, FAH, EMID1, TM7SF3, PENK, KAZALD1, CDC42EP5, PCNX2, PRKX, CLSTN1, ARHGAP44, CUZD1, IQGAP2, CBLN2, NPAS3, KCNN4, ABCA9, SMIM22, TLCD5, LSR, ZNF827, HS6ST2, GCHFR, SCAMP5, SCLY, ACTA1, SLC15A2, CNFN, FRMPD2, ZBTB4, STXBP6, NLRC5, NNT, CLCN2, NR2F2, SPINDOC, S100A16, CNTN5, IGDCC3, HFE, SPINT1, KANK1, NFKB2, PRCD, PRR19, TMSB4X, FLI1, PRR5, NOG, DNAH3, NOX4, TMEM160, CTDSPL, FBN3, GLIPR2, SLC22A23, WWC1, KIF20A, TFPT, PMVK, NT5C2, HOATZ, MOCS1, SCAND1, GCNT4, MYBL2, CCND1, HSPBP1, C19orf33, SULF2, AMOTL1, DMAC1, MIEN1, B3GNT3, CCDC141, GALNT6, ENTREP1, H3C4, NPM2, PRR22, PSEN2, ITGA2, BATF2, MATN2, HBEGF, ANKK1, COL18A1, NUDT4B, MANSC1, TMEM52B, TNFRSF14, FILIP1L, GTF3C1, STMN3, SLC45A4, SACK1A, IL18, PPP1R26, CXCL5, COL6A1, GSDMD, LBX2, AHDC1, ROMO1, ISYNA1, SLC12A3, INPP5D, CENPV, ELF5, ALCAM, MSLN, GDPD2, TSPAN1, PPL, NHERF2, DUSP10, CLDN11, NOTCH3, TBL1X, MKRN2OS, PRODH, SPATA33, DOCK8, NRTN, VAMP8, SLC25A10, PGPEP1, SLC25A12, BNIPL, STEAP3, SNAP91, IGFBP3, H2AJ, SLC2A12, FBXW10B, LAMA5, CCR2, RAI1, SIRPB2, LZTS3, IRAK2, AMOTL2, PDZD2, SLAIN1, NRP2, CHAT, DCDC2, ZNF530, FYB2, SHROOM2, TMEM106C, RIGI, MAN1A1, CYP2S1, EGFL7, KBTBD11, SYNGR2, OAS2, FBLN2, DCBLD1, EMP3, SETBP1, DAAM2, ATP5F1D, NPNT, CST2, FSCN2, NLRP7, TMEM266, CDC20, TRIM69, CDK14, ZSCAN10, ANAPC15, CNDP2, NDUFC2, FOXL2, CMYA5, LIPH, LHX5, LRRN1, DUSP6, ZNF579, CCN1, MIEF2, ARID5A, SYNJ2, ACSM3, GAREM1, CNBD2, KCNG1, TRANK1, HSPA4L, TNFSF12, ADORA2A, CTPS1, PLA2R1, SRGAP1, LAMB3, KLK8, PTPRU, IGFL1, SEC14L5, ALOX5, USP53, TSPAN4, IL4R, FOXO4, ZFTA, HOXC13, CLYBL, MUC1, PEG10, TNF, PAMR1, MAPKAPK3, LAMA3, RELB, MFHAS1, GPR155, KHDC1L, LARP6, SYT15B, PSORS1C1, JUN, PCDHGC3, TRNP1, PAK6, LFNG, CTSH, S100A9, HSD11B1, CCL28, CHGA, LYZ, S100A13, GPAT3, ACBD7, TENM2, SLC2A9, MSI2, LOC728392, MPZL3, VSTM5, KIF7, SEMA3F, CDKN1A, PARP12, ART4, GRM4, PLEKHA6, SCEL, C11orf16, SEMA6A, PSTPIP2, COL12A1, MAPK11, SPEF2, LRIG1, SCHIP1, CTSF, PLAAT3, BCAM, CNN3, SIRPA, SUGCT, APBB1, FGF12, CHDH, INKA2, UPB1, TRIM45, XAGE2, PTGR3, MYEF2, LAMC2, CSF1, ACP3, MAP2, CCT6B, EXOG, DLG3, SLC46A1, SETD4, SLC46A3, CNNM1, XG, ABCC2, MANBA, TACR1, PCDH7, CEL, CD320, ARL10, IFFO2, SPSB4, HIVEP2, ATG4D, RASGEF1B, MMRN2, AMER2, TXNIP, ATP6V0E2, TSPAN2, ATP12A, EPCAM, PDLIM3, ARHGAP22, CRIP1, TEAD4, LOXL2, TCEA2, POLRMT, IL17RD, OCLN, METTL18, MCRIP2, ZP3, MARCHF4, KIAA0040, SLC15A3, ADGRF1, CBX6, TLR7, ALDH7A1, KCNK3, FOXB1, SPR, RAB3B, DPYSL2, MYH15, NOTCH1, DACT1, TNFRSF25, ADGRG1, FGF1, MFSD6L, QDPR, ANKH, RGS2, FBN1, S100A4, LRRC20, RHBDF2, MAPK13, LRP5, GALNT11, UBD, SLBP, MARK4, EPN3, CHTF18, OBSCN, RASGRF1, SOD3, FDXR, PNMA2, ALDH3A2, TMPRSS11E, ALDH1A1, WSCD1, RLBP1, NFKBIE, SUSD3, PRPS2, C14orf132, STON2, P2RY6, PRELID2, TRIM8, CFAP57, CXCL16, RAB33B, CYSRT1, HAND1, CHAF1B, LMTK1, PIGM, CIMAP3, ANKRD65, CADM1, SLC4A2, CPAMD8, ABLIM1, AGL, SEMA4D, MEST, CCDC85B, ACHE, MAB21L4, KLF2, BDKRB2, MYCBPAP, CST6, EPB41L1, ITPKB, TEF, TREX1, S100Z, SELENOP, DPP7, RGS20, LRATD1, MAD1L1, CD44, TRIM2, ZNF219, SLC2A8, PCDHGA6, HID1, TMEM139, IQCJ-SCHIP1, APLP2, ANKUB1, ABCG1, AGRN, BCAS4, ADGRA2, ACSL3, LOXL4, CD70, PSAT1, GXYLT2, PARP1, NUDT14, CAPN8, MAP1B, ISG15, ZBED8, CA13, MRPL27, LAMB4, PRICKLE4, GTF2A1L, TINAGL1, MDFIC, SAMD5, UPK3B, ENPP1, CLCA2, ARG2, MYL9, EPHX1, CTXN1, FAXDC2, CRACDL, NAT14, MYH14, SIGIRR, CROT, TRAP1, CDH10, DGCR6, DBP, SLC7A7, DHRS1, C17orf113, JSRP1, CYP7B1, BTN2A2, TRPM6, REEP6, GPR176, LHFPL2, LITAF, ARMC5, MEGF6, CTU1, NXNL2, AGPAT2, MOXD1, TP63, CST3, NR1H3, PMAIP1, BUB1B, ANLN, VLDLR, SYK, IL32, BTN3A3, NRG1, BEND7, PEX11G, NINL, LUM, CBR1, FBXO34, GPR39, C11orf52, FXYD3, CST4, TESC, ARL15, CSRP2, METRN, BICDL2, BEX3, PLEKHG5, ARAP2, IL2RG, EHD2, SDK1, ANTKMT, FAM20A, INAFM2, STOX1, INHBA, CBX4, CHST6, IL6, SMPD1, RETREG1, CCDC57, IFI16, CYB5A, GCA, WNT4, TMC1, MMP23B, LY6G6C, THBS1, STN1, RTF1, DPYSL3, OLFML3, COL1A2, ORAI2, KIF13B, CTAGE1, TMEM40, LPAR3, MAP2K6, CES2, GALNT18, SLC39A11, SOX7, C1orf216, POU5F1B, RHPN2, CALHM5, BAG1, MAP1LC3A
